Paper: PMC8005734
Source: Rummagene, which extracts columns of genes from supplementary tables. Genes are given as human symbols even where the study used another organism, and not in the table's order.

Column: fonc-11-621278.nxml--Mitochondrial_Genes
Caption: represented all of the top 10 classifier genes in our RF calculation—as shown in **Table 2**  Gene families significantly overrepresented in the top 200 cluster classifying genes from Random Forest (RF) analysisEnsembl gene IDENSG00000134954ENSG00000091879ENSG00000171388ENSG00000102755ENSG00000099942ENSG00000161638ENSG00000099250ENSG00000057657ENSG00000171862ENSG00000112715ENSG00000144476ENSG00000140945ENSG00000204217ENSG00000064989ENSG00000164283
Genes (10): MT-ATP6, MT-CO1, MT-CO2, MT-CO3, MT-CYB, MT-ND1, MT-ND2, MT-ND3, MT-ND4, MT-ND4L

Column: fonc-11-621278.nxml--Unnamed_3; fonc-11-621278.nxml--Unnamed_4
Genes (15): ACKR3, ANGPT2, APLN, BMPR2, CALCRL, CDH13, CRKL, ESM1, ETS1, FLT1, ITGA5, NRP1, PRDM1, PTEN, VEGFA
